Source: Rummagene, which extracts columns of genes from supplementary tables. Genes are given as human symbols even where the study used another organism, and not in the table's order.

Genes (1832): AAK1, ABCB1, ABCF1, ABHD14B, ABHD17A, ABHD5, ABI3, ABT1, ACAA2, ACBD3, ACBD5, ACIN1, ACTB, ACTN1, ACTN4, ACTR2, ACTR3, ACTR6, ADA2, ADAR, ADD1, ADD3, ADGRE5, ADGRG1, ADH5, ADM, ADRB2, ADSS2, ADTRP, AGFG1, AGO2, AGTPBP1, AHR, AHSA1, AIF1, AKAP13, AKAP9, AKIRIN2, AKNA, AKR1C3, ALDH1A1, ALDH2, ALDOB, ALOX5, ALOX5AP, AMD1, ANKIB1, ANKRD11, ANKRD12, ANKRD28, ANP32E, ANTKMT, ANXA11, ANXA2, ANXA6, ANXA7, AOAH, AP1S2, AP2B1, AP3B1, APBB1IP, APC, APEX1, APLP2, APMAP, APOBEC3A, APOBEC3C, APOBEC3G, APOL6, APPL1, AQP3, ARAP2, ARB2A, ARCN1, AREG, ARF6, ARFGAP3, ARFGEF1, ARGLU1, ARHGAP18, ARHGAP25, ARHGAP4, ARHGAP45, ARHGAP9, ARHGEF3, ARID4A, ARID4B, ARID5A, ARID5B, ARIH2, ARL4A, ARL4C, ARL6IP5, ARMH1, ARPC1B, ARPC2, ARPC5, ARPC5L, ARPP19, ARRDC3, ASCC3, ASCL2, ASGR1, ATAD2B, ATF3, ATF4, ATF7IP, ATG12, ATG16L2, ATM, ATP11B, ATP1A1, ATP1B3, ATP2B4, ATP5F1D, ATP5MG, ATP5PO, ATP6V0D1, ATP6V1B2, ATP6V1D, ATRX, ATXN7L3B, AUTS2, B2M, B4GALT1, B4GALT4, BATF, BAX, BAZ1A, BAZ1B, BBLN, BCAP29, BCL10, BCL11B, BCL2A1, BCL2L1, BCL7C, BCLAF1, BDP1, BHLHE40, BICDL1, BIN2, BIRC6, BLOC1S1, BLTP1, BLVRB, BMAL1, BOD1L1, BORCS5, BPGM, BPTF, BRD1, BRD10, BRD2, BRD7, BRI3, BROX, BST1, BST2, BTF3, BTG1, BTG2, BTG3, BTN3A1, BTN3A2, BUB3, BZW1, C11orf58, C12orf57, C12orf75, C16orf54, C1GALT1, C1QBP, C1orf21, C21orf91, C3orf38, C6orf62, C8orf33, C9orf78, CACYBP, CALCOCO1, CALCOCO2, CALM1, CALR, CAMK4, CAPG, CAPN7, CARD11, CARD16, CARHSP1, CASP10, CASP3, CASP4, CASP8, CASP8AP2, CAST, CBL, CBLB, CBX1, CBX4, CCDC107, CCDC117, CCDC12, CCDC137, CCDC167, CCDC174, CCDC186, CCDC25, CCDC28B, CCDC47, CCDC59, CCDC6, CCDC66, CCDC82, CCDC85B, CCDC88C, CCL3, CCL4, CCL4L2, CCL5, CCND2, CCND3, CCNH, CCNI, CCNK, CCNL1, CCNY, CCPG1, CCR7, CCSER2, CD14, CD160, CD164, CD1D, CD2, CD226, CD247, CD27, CD28, CD2BP2, CD300A, CD300E, CD300LF, CD302, CD33, CD36, CD37, CD38, CD3D, CD3E, CD4, CD44, CD46, CD47, CD5, CD52, CD53, CD55, CD6, CD63, CD68, CD69, CD7, CD74, CD79B, CD81, CD83, CD84, CD8A, CD93, CD96, CD99, CDA, CDC25B, CDC37, CDC40, CDC42SE1, CDC5L, CDK11A, CDK12, CDK17, CDK2AP2, CDK5RAP2, CDKN1B, CDV3, CDYL, CEBPA, CEBPB, CEBPD, CEBPZ, CELF1, CELF2, CEMIP2, CENPC, CEP290, CEP350, CEP57, CEP63, CEP78, CERS2, CES1, CFAP97, CFDP1, CFLAR, CFP, CHD1, CHD3, CHD6, CHD9, CHIC2, CHLSN, CHM, CHMP1B, CHMP7, CHORDC1, CHST11, CHST12, CHST2, CIAO2B, CIRSR, CISD3, CISH, CITED2, CITED4, CKAP4, CKLF, CKS2, CLEC12A, CLEC2B, CLEC4A, CLEC7A, CLIC1, CLIC3, CLINT1, CLTC, CMC1, CMTM8, CNBP, CNIH1, CNIH4, CNN2, CNOT4, CNOT6L, CNPY3, CNTRL, COMMD2, COMMD6, COMMD8, COMT, COPB1, COQ10B, COTL1, COX17, COX20, COX7C, COX8A, CPNE3, CPPED1, CPVL, CRCP, CREB5, CREBZF, CREG1, CREM, CRIP1, CRNKL1, CRTAP, CRYBG1, CSF3R, CSGALNACT1, CSGALNACT2, CSKMT, CSNK1A1, CSNK1D, CSNK1G3, CSNK2B, CST7, CSTA, CTBP2, CTCF, CTDNEP1, CTDSP1, CTDSPL2, CTSA, CTSB, CTSC, CTSD, CTSH, CTSS, CTSW, CTSZ, CUL3, CWC22, CWF19L2, CX3CR1, CXCL8, CXCR4, CXXC5, CYB5B, CYBA, CYBB, CYLD, CYP1B1, CYP27A1, CYRIB, CYTIP, DAB2, DAPP1, DBF4, DBI, DCP2, DCUN1D5, DDAH2, DDIT3, DDIT4, DDOST, DDX17, DDX18, DDX21, DDX23, DDX24, DDX27, DDX39B, DDX3Y, DDX42, DDX46, DDX50, DDX52, DDX6, DEK, DENND2D, DERL1, DESI2, DGKA, DHRS3, DHRS7, DHX29, DHX36, DHX8, DIAPH1, DIDO1, DIP2A, DMXL2, DNAJA2, DNAJB14, DNAJB6, DNAJC1, DNAJC21, DNAJC3, DNAJC7, DNAJC8, DNMT1, DNTTIP2, DOCK10, DOCK11, DOCK2, DOCK8, DRAP1, DSTN, DTHD1, DTNBP1, DUSP1, DUSP2, DUSP6, DYNC1H1, DYNC1I2, DYNC1LI1, DYNC2I1, DYNLRB1, DYNLT1, EBP, ECH1, ECI2, EEA1, EEF1A1, EEF1B2, EEF2, EEIG1, EFHD2, EGR1, EHBP1L1, EHMT1, EIF1AX, EIF1B, EIF2AK1, EIF2AK2, EIF2S2, EIF2S3, EIF3A, EIF3D, EIF3E, EIF3F, EIF3H, EIF3J, EIF3L, EIF3M, EIF4A1, EIF4A2, EIF4A3, EIF4B, EIF4G3, EIF5B, ELF1, ELF2, EMB, EMC10, EMC6, EML4, ENO1, EPB41, EPC1, EPC2, EPHX2, EPS15, EPSTI1, ERGIC3, ERICH1, ERLEC1, ERN1, ESCO1, ESD, ETHE1, ETS1, EZH1, EZR, F2R, FAM107B, FAM177A1, FAM199X, FAM204A, FAM3C, FAM53C, FAM76B, FASLG, FBXO34, FBXW11, FCER1G, FCGR2A, FCGR3A, FCGRT, FCN1, FCRL6, FGFBP2, FGFR1OP2, FGR, FHIT, FKBP11, FKBP1A, FKBP2, FKBP5, FLT3LG, FNBP1, FNBP4, FOS, FOSB, FOSL2, FOXN2, FOXP1, FPR1, FRAT2, FRG1, FRYL, FSAF1, FUBP1, FUS, FXR1, FXYD5, FYB1, FYN, FYTTD1, G2E3, G3BP1, G3BP2, GAB3, GABARAPL1, GADD45A, GADD45B, GALC, GALNT1, GALNT10, GASK1B, GATAD2A, GBP5, GCA, GCC2, GCLM, GFOD1, GIMAP4, GK5, GLCCI1, GLUL, GMCL1, GNA13, GNAI3, GNAQ, GNAS, GNG2, GNG5, GNLY, GNPTAB, GOLGA4, GOLGA8B, GOLGB1, GOLIM4, GON4L, GOPC, GOSR1, GPATCH11, GPATCH2, GPATCH8, GPBP1, GPR171, GPR174, GPR65, GPRIN3, GPSM3, GPX3, GPX4, GRAMD1A, GRINA, GRK2, GRK6, GRN, GSAP, GSPT1, GSTM3, GTF3A, GTF3C1, GUK1, GZMA, GZMB, GZMH, GZMK, GZMM, H1-10, H1-2, H1-3, H1-4, H2AC20, H2AX, H3-3B, H4C3, HAVCR2, HCK, HCST, HDDC2, HECTD1, HELZ, HERC2, HERC5, HEXB, HEXIM1, HINT1, HIPK1, HIPK2, HLA-A, HLA-C, HLA-DMB, HLA-DPA1, HLA-DPB1, HLA-DQA1, HLA-DQB1, HLA-DRB1, HLA-DRB5, HLA-E, HLA-F, HLTF, HMGA1, HMGB1, HMGN1, HMGN3, HMGXB3, HMOX2, HNMT, HNRNPA1, HNRNPA3, HNRNPAB, HNRNPH1, HNRNPH3, HNRNPR, HOPX, HP1BP3, HSD17B11, HSH2D, HSP90AA1, HSP90AB1, HSP90B1, HSPA1A, HSPA1B, HSPA4, HSPD1, HSPE1, HSPH1, ICAM2, ICE1, ID1, ID2, ID3, IDH2, IDI1, IER2, IER3, IER5, IER5L, IFI16, IFI27L2, IFITM2, IFITM3, IFNG, IFNGR1, IFNGR2, IFRD1, IFT25, IFT38, IGF2R, IGFBP7, IK, IKBIP, IKZF1, IKZF3, IL17RA, IL1B, IL23A, IL2RB, IL2RG, IL32, IL6R, IL7R, IMP3, IMPA1, IMPDH2, INO80D, INPP4A, INTS6, IPCEF1, IQGAP1, IQGAP2, IRAG2, IRAK4, IRF2, IRF2BP2, IRS2, ISG15, ISG20, ITCH, ITGA4, ITGAL, ITGB1, ITPR2, ITSN2, IVD, IVNS1ABP, JAK1, JAML, JOSD1, JUN, JUNB, JUND, KAT6B, KCNE3, KCTD12, KDM5A, KDM6B, KDSR, KIAA0232, KIAA0930, KIDINS220, KIF13B, KIF2A, KIF5B, KIFAP3, KIN, KLF10, KLF13, KLF2, KLF3, KLF4, KLF9, KLHDC4, KLRB1, KLRC1, KLRD1, KLRF1, KLRG1, KMT2A, KMT2B, KMT2E, KPNA4, KRABD5, KRAS, KRCC1, KRR1, KRT10, KTN1, LAIR2, LAPTM5, LARP7, LARS1, LAT, LAX1, LBH, LBR, LCK, LCOR, LCORL, LCP1, LDHB, LDLRAP1, LEF1, LENG1, LENG8, LEO1, LGALS2, LGALS3, LIMA1, LIMD2, LIPA, LITAF, LLGL2, LMAN1, LMO2, LMO4, LNPEP, LPCAT1, LPGAT1, LPIN1, LPIN2, LPP, LRIF1, LRP1, LRPAP1, LRRC75A, LRRFIP1, LRRN3, LSM10, LSM14A, LTA4H, LTB, LUC7L3, LUZP1, LY6E, LY86, LY9, LY96, LYAR, LYN, LYST, LYZ, LZIC, M6PR, MACF1, MAD1L1, MAF, MAFF, MAL, MAN1A1, MAN1C1, MANF, MAP2K2, MAP3K8, MAP4, MAP4K5, MAPK1, MAPKAP1, MAPRE2, MARCKS, MARCKSL1, MATK, MAZ, MBD2, MBOAT7, MBP, MCL1, MCPH1, MCTP2, MCUB, MDFIC, MDM2, MEAF6, MECP2, MED10, MED13, MED21, MED4, MEGF9, MEPCE, MESD, METAP2, METRNL, METTL14, MEX3C, MFAP1, MFNG, MGAT4A, MGST1, MIA2, MIA3, MIB2, MICOS10, MID1IP1, MIDN, MIEN1, MIER1, MIS18BP1, MKNK2, MKRN1, MLEC, MLXIP, MNAT1, MNDA, MOB1A, MORC3, MORF4L1, MPEG1, MPHOSPH10, MPHOSPH8, MRFAP1, MRPL1, MRPL23, MRPL51, MRPS12, MRPS18C, MRPS31, MRPS5, MS4A6A, MSH3, MSN, MSRB1, MT-ATP8, MT-ND1, MT-ND2, MT-ND3, MT-ND4, MT-ND5, MT-ND6, MT2A, MTDH, MTIF3, MTPN, MTSS1, MVD, MVP, MXD4, MYADM, MYBL1, MYC, MYCBP2, MYH9, MYL12A, MYL12B, MYL6, MYLIP, MYO1F, MYOM2, MYSM1, MZT2A, N4BP1, N4BP2L2, NACA, NADK, NAGK, NANS, NAP1L4, NAPG, NBN, NBPF19, NCALD, NCBP3, NCF1, NCF2, NCF4, NCK1, NCOA1, NCOA4, NCOA7, NCOR1, NCOR2, NCR1, NCR3, NDFIP1, NDUFA13, NDUFA3, NDUFB2, NDUFB7, NECAP2, NEDD8, NEDD9, NEU1, NFAT5, NFATC2, NFE2, NFE2L2, NFIL3, NFKB2, NFKBIA, NFKBIZ, NIBAN1, NIFK, NIN, NIPBL, NKG7, NLRP1, NMT1, NOG, NOL7, NOP53, NOSIP, NPC1, NPM1, NR3C1, NR4A1, NRBF2, NRDC, NRGN, NSD1, NSD3, NSMCE1, NSRP1, NT5C, NUB1, NUCKS1, NUCLEOLIN, NUDC, NUDT4, NUP214, NXF1, OBI1, ODC1, ODF2L, OFD1, OGA, OPTN, ORMDL1, OSBPL5, OSBPL8, OSTF1, OTULIN, OXA1L, PA2G4, PABPC1, PADI4, PAFAH1B1, PAK2, PARK7, PARP1, PARP14, PARP15, PARP4, PARP8, PAXBP1, PAXX, PBDC1, PCBP2, PCM1, PCMTD1, PCNT, PCNX1, PCNX4, PDAP1, PDCD10, PDCD4, PDCD7, PDE4B, PDE4D, PDIA3, PDIA6, PEX2, PFDN5, PFKL, PFN1, PGD, PGGHG, PGK1, PGP, PHACTR2, PHAX, PHB1, PHB2, PHF10, PHF20, PHF20L1, PHF3, PIBF1, PIK3CD, PIK3R1, PILRB, PIM2, PIN1, PIP4K2A, PITPNB, PJA2, PKM, PLAAT3, PLAAT4, PLAC8, PLBD1, PLCG2, PLCL2, PLEK, PLEKHA1, PLEKHA2, PLEKHA3, PLEKHF1, PLEKHG3, PLIN2, PLK2, PLK3, PLP2, PLXNB2, PMAIP1, PNN, PNP, PNPLA2, PNPLA8, PNRC1, PNRC2, POLR2A, POLR2B, POLR2K, POLR3D, POLR3GL, POMP, POU2F2, PPA1, PPDPF, PPIB, PPID, PPIG, PPIL2, PPIL4, PPIP5K2, PPM1G, PPP1R12A, PPP1R15A, PPP1R15B, PPP1R18, PPP2R1A, PPP2R2A, PPP2R2B, PPP2R3C, PPP2R5A, PPP2R5C, PPP3CA, PPP4C, PPP4R3A, PPP4R3B, PPT1, PPWD1, PRAM1, PRDM1, PRDM2, PRDX1, PRDX2, PRELID1, PREX1, PRF1, PRKACB, PRKCA, PRKCD, PRKCH, PRKCQ, PRKDC, PRKX, PRMT2, PRP4K, PRPF38B, PRPF40A, PRR14L, PRR5, PRR5L, PRRC2B, PRRC2C, PRSS23, PSAP, PSMA3, PSMA7, PSMB10, PSMB8, PSMB9, PSMD12, PSMD8, PTAFR, PTGDR, PTGDS, PTGER2, PTGER4, PTP4A1, PTPN1, PTPN11, PTPN12, PTPN2, PTPN22, PTPN4, PTPN6, PTPN7, PTPRA, PTPRC, PTPRE, PUM3, PURA, PWP1, PXN, PYGL, PYHIN1, QPCT, R3HDM2, R3HDM4, RAB10, RAB14, RAB22A, RAB27A, RAB29, RAB2A, RAB32, RAB37, RAB3D, RAB8A, RAB8B, RAB9A, RABEP1, RABGAP1L, RACK1, RAD21, RALBP1, RANBP2, RAP1A, RAP1B, RAP1GDS1, RAP2B, RAPGEF1, RASA1, RASA2, RASGEF1B, RASSF1, RASSF2, RASSF3, RASSF5, RB1CC1, RBBP4, RBM17, RBM22, RBM25, RBM28, RBM33, RBM39, RBM43, RBM47, RBM48, RBM8A, RBP7, RCAN3, RCN2, RECQL, REL, REPIN1, RESF1, REST, REXO4, RFC1, RFLNB, RFTN1, RGCC, RGS1, RGS10, RGS3, RHOBTB3, RHOC, RIF1, RINL, RIOK3, RIPK1, RNASE6, RNASET2, RNF114, RNF115, RNF125, RNF130, RNF149, RNF168, RNF169, RNF19A, RNF213, RNF7, RNF8, RNMT, RNPC3, RO60, ROCK1, ROCK2, ROGDI, RORA, RPAP2, RPE, RPL10, RPL10A, RPL11, RPL12, RPL13, RPL14, RPL15, RPL17, RPL18, RPL18A, RPL19, RPL21, RPL22, RPL23, RPL23A, RPL24, RPL26, RPL27, RPL27A, RPL28, RPL29, RPL3, RPL30, RPL32, RPL34, RPL35A, RPL36, RPL36A, RPL36AL, RPL37, RPL37A, RPL38, RPL39, RPL4, RPL41, RPL5, RPL6, RPL7, RPL7A, RPL9, RPLP0, RPLP1, RPLP2, RPS10, RPS12, RPS13, RPS14, RPS15, RPS15A, RPS16, RPS17, RPS19BP1, RPS2, RPS21, RPS23, RPS25, RPS26, RPS27, RPS27A, RPS27L, RPS28, RPS29, RPS3, RPS3A, RPS4X, RPS4Y1, RPS5, RPS6, RPS6KA3, RPS7, RPS8, RPS9, RPSA, RRBP1, RRP1B, RSBN1, RSBN1L, RSF1, RSL1D1, RSRC1, RSRC2, RTF1, RTN3, RUNX3, RWDD1, RXRA, S100A10, S100A12, S100A6, S100A8, S100A9, S1PR4, S1PR5, SACM1L, SAFB, SAMD3, SAMD9, SAMD9L, SAMSN1, SAP30, SARAF, SATB1, SCAF11, SCAND1, SCPEP1, SDCBP, SDF2L1, SDF4, SDR42E2, SEC14L1, SEC62, SEL1L, SELENOH, SELENOK, SELENOS, SELENOT, SELENOW, SELL, SELPLG, SEMA4D, SERBP1, SERF2, SERINC1, SERINC5, SERP1, SERPINA1, SERPINB1, SERPINB6, SERPINB9, SERTAD1, SET, SETD2, SETD3, SETX, SF3B1, SF3B2, SGK1, SH2D1A, SH2D1B, SH2D2A, SH3BGRL3, SH3BP5, SH3GLB1, SH3KBP1, SHKBP1, SHOC2, SHPRH, SHTN1, SIRPA, SIRPB1, SIRT7, SKAP1, SKIC3, SLA, SLA2, SLAIN2, SLAMF6, SLAMF7, SLBP, SLC11A1, SLC1A5, SLC25A6, SLC2A3, SLC38A1, SLC38A2, SLC39A7, SLC43A2, SLC4A7, SLC7A7, SLF1, SLF2, SLFN12L, SLFN5, SLK, SLTM, SLU7, SMAD5, SMAP1, SMAP2, SMARCA2, SMARCA5, SMARCC1, SMARCC2, SMARCD1, SMARCE1, SMC1A, SMC3, SMC5, SMCHD1, SMDT1, SMIM10L1, SMIM15, SMNDC1, SNIP1, SNRPB, SNRPD3, SNRPN, SNTB2, SNW1, SNX6, SOCS1, SOCS3, SOCS4, SOD2, SON, SOS1, SOS2, SOX4, SP100, SP140, SPAG9, SPATA13, SPCS2, SPCS3, SPEN, SPI1, SPINT2, SPN, SPON2, SPPL2A, SPTLC2, SPTY2D1, SQOR, SREK1IP1, SRFBP1, SRGN, SRI, SRP14, SRP19, SRP54, SRPK1, SRPK2, SRPRA, SRRM1, SRRM2, SRSF11, SRSF2, SRSF4, SRSF6, SSH2, SSNA1, SSR4, ST8SIA4, STAB1, STAG1, STAG2, STARD3NL, STAT2, STAT4, STAU1, STIM2, STIP1, STK10, STK17A, STK17B, STK26, STK38, STK39, STK4, STMN3, STOM, STX8, STXBP2, SUB1, SUCO, SUDS3, SUGP2, SUGT1, SULF2, SULT1A1, SUPT16H, SUPT5H, SUPT6H, SUPV3L1, SUSD3, SUZ12, SYAP1, SYF2, SYNE1, SYNE2, SYNRG, SYTL2, SYTL3, TACC1, TACC3, TAF11, TAF7, TAGAP, TAGLN2, TALDO1, TAMALIN, TAOK3, TARS1, TARS3, TASOR, TAX1BP1, TBK1, TBX21, TCEA1, TCEAL8, TCF25, TCF7, TCHP, TCIRG1, TDG, TECR, TERF1, TERF2IP, TES, TESPA1, TFAM, TFDP2, TGFBI, TGFBR1, TGFBR2, TGFBR3, TGOLN2, THAP12, THRAP3, TIGIT, TIMM8B, TIMP2, TIPARP, TIPRL, TKT, TLE1, TLK1, TLN1, TM2D3, TM9SF3, TMA16, TMA7, TMC8, TMCO1, TMED10, TMED5, TMED9, TMEM120B, TMEM123, TMEM131, TMEM14C, TMEM154, TMEM160, TMEM176A, TMEM176B, TMEM208, TMEM50A, TMEM63A, TMF1, TMIGD2, TMOD3, TMPO, TMSB10, TMX4, TNF, TNFAIP2, TNFRSF1B, TNFRSF25, TNFSF10, TNFSF13B, TNFSF14, TNIK, TNKS2, TOB1, TOP1, TOP2B, TOPBP1, TOX, TP53BP2, TPM3, TPM4, TPP1, TPR, TPST2, TPT1, TRA2B, TRABD2A, TRAF5, TRANK1, TRAPPC10, TRAPPC2, TRAPPC4, TRAT1, TRIM22, TRIM28, TRIM8, TRIP11, TRIP12, TSC22D3, TSEN54, TSHZ2, TSLIG2, TSPAN5, TSPO, TSSC4, TTC1, TTC14, TTC38, TTF1, TUBA1A, TUBA1B, TUBB4B, TULP4, TUT4, TUT7, TXK, TXNIP, TXNRD1, TYMP, TYROBP, U2SURP, UBA52, UBB, UBC, UBE2B, UBE2E3, UBE2K, UBE2L3, UBE2S, UBE3A, UBN1, UBR1, UBR2, UBTF, UBXN11, UBXN4, UCHL5, UFC1, UFL1, UGP2, UHMK1, UPF2, UPF3A, UQCR10, UQCRC1, URI1, USF3, USP1, USP14, USP16, USP28, USP33, USP34, USP47, USP8, UTP11, UTRN, UVRAG, VAMP5, VAMP8, VAV3, VCAN, VCL, VDAC1, VGLL4, VIM, VIRMA, VMP1, VNN2, VPS13C, VPS26A, VPS36, VPS37B, VPS4B, VPS51, VSIR, VTI1B, WAPL, WASF2, WBP4, WDR1, WDR74, WDR82, WIPF1, WNK1, WTAP, XAF1, XBP1, XCL2, XIAP, XPC, XRCC5, XRN1, XRN2, YAF2, YBX1, YBX3, YJU2B, YME1L1, YPEL1, YPEL5, YTHDC1, YWHAB, YWHAQ, YWHAZ, YY1, ZBTB1, ZBTB16, ZBTB38, ZBTB44, ZC3H13, ZC3H15, ZC3H18, ZC3H6, ZCCHC10, ZCCHC17, ZEB2, ZFAND6, ZFC3H1, ZFP36, ZFP36L1, ZFP36L2, ZFR, ZFX, ZMAT2, ZMYND11, ZMYND8, ZNF106, ZNF148, ZNF217, ZNF22, ZNF224, ZNF292, ZNF33A, ZNF385A, ZNF467, ZNF644, ZNF652, ZNF708, ZNF721, ZNF800, ZNF830, ZNF831, ZNHIT1, ZNHIT6, ZNRF2, ZRANB2, ZRSR2, ZYX
Column: 41467_2022_35297_MOESM16_ESM.xlsx-Supp_Fig_15j-Unnamed_0

Genes (26): CCR7, CD163, CD1C, CD38, CD3E, CD68, CD69, CD79A, CLEC10A, CXCR6, FCN1, FOLR2, ITGA1, LEF1, MRC1, NKG7, S100A8, S100A9, SELL, SIGLEC10, STAB1, TCF7, TREM2, VCAN, VSIG4, XBP1
Column: 41467_2022_35297_MOESM11_ESM.xlsx-Immune_Cells-Marker
Caption: These subgroups were re-clustered and further annotated using a curated marker list (Supplementary Data **8**)  Supplementary Dataset 8

Genes (48): ACTA2, AGXT, ANK2, AQP2, CALB1, CCN2, CDKN1C, CFH, CLDN5, CUBN, CXCL12, DCXR, DNASE1L3, EMCN, EPAS1, FXYD4, GLYAT, HNF4A, INSRR, LRP2, MYH11, NPHS1, NPHS2, PDZK1, PECAM1, PLVAP, RNASE1, SERPINE2, SLC12A1, SLC12A3, SLC17A1, SLC22A7, SLC22A8, SLC26A4, SLC26A7, SLC34A1, SLC4A1, SLC4A4, SLC5A2, SLC6A19, SLC7A13, SLC7A7, SORD, SOST, SOX17, TBX3, TMEM88, UMOD
Column: 41467_2022_35297_MOESM11_ESM.xlsx-Parenchymal_Cells-Marker
Caption: These subgroups were re-clustered and further annotated using a curated marker list (Supplementary Data **8**)  Supplementary Dataset 8

Genes (357): A2M, ADAM10, ADAM15, ADAM17, ADAM28, ADAM9, ADM, ADM2, AGRN, AGT, ALCAM, ANG, ANGPT1, ANGPT2, ANGPTL1, ANGPTL3, ANXA1, ANXA2, APOD, APOE, APP, AREG, AXL, AZGP1, B2M, BACE1, BACE2, BAG6, BAMBI, BGN, BMP1, BMP2, BMP4, BMP7, BMPR2, BTC, BTLA, C1QTNF1, CADM1, CALR, CCL2, CCL28, CCL3, CCL4, CCL5, CCN1, CCN2, CD14, CD160, CD1D, CD2, CD226, CD244, CD34, CD36, CD40LG, CD47, CD48, CD55, CD58, CD59, CD6, CD8A, CD9, CD96, CD99, CDH1, CEACAM1, CFP, CKLF, CLCF1, CLEC11A, CLEC2D, CNTN1, CNTN4, COL14A1, COL18A1, COL1A2, COL3A1, COL4A1, COL4A2, COL4A3, COL4A4, COL4A5, COL4A6, COL6A1, COL6A2, COL8A1, COL9A2, CPAMD8, CRIPTO, CRTAM, CSF1, CTF1, CTSD, CX3CL1, CXADR, CXCL12, CXCL14, CXCL16, CXCL8, DCN, DDR1, DEFB1, DKK3, DLL1, DSC2, EBI3, EDIL3, EDN1, EFEMP1, EFEMP2, EFNA1, EFNA5, EFNB1, EFNB2, EGF, EGFR, ENAM, ENPP1, EPHA2, EPHA4, EPHA7, EPHB4, EPHB6, ERBB2, ERBB3, ERBB4, EREG, F10, F11R, FAM3C, FAS, FAT4, FBLN2, FBN1, FGF1, FGF2, FGF7, FGF9, FGFR1, FGFR2, FGFR3, FGFR4, FLT1, FLT4, FN1, FURIN, FZD5, FZD8, GAS6, GDF15, GDF7, GRN, GZMB, HBEGF, HHLA2, HLA-A, HLA-B, HLA-C, HLA-DMA, HLA-DMB, HLA-DPA1, HLA-DQA2, HLA-DQB1, HLA-E, HLA-F, HRG, HSPG2, ICAM1, ICAM2, ICAM3, ICAM4, IFNG, IGF1, IGF1R, IGFBP3, IGFBP4, IL15, IL16, IL17B, IL18, IL1B, IL1RAP, IL1RN, IL32, IL34, IL4R, IL6R, INHBA, INSR, ITGA4, ITGAL, ITGAM, ITGAV, ITGB1, ITGB1BP1, ITGB2, JAG1, JAG2, JAM2, JAM3, JAML, KDR, KIT, KITLG, KL, KLRB1, KLRD1, KNG1, L1CAM, LAMA3, LAMA5, LAMB1, LAMB2, LAMC1, LGALS1, LGALS3BP, LGALS9, LIFR, LILRB4, LPL, LRIG2, LTBP1, LTBP3, MDK, MFGE8, MIF, MMP14, MMP7, MMRN2, MRC1, MUC1, NECTIN2, NECTIN3, NECTIN4, NFASC, NLGN1, NOTCH1, NOTCH2, NOTCH3, NPNT, NRG1, NRG2, NRP1, NTN4, NTRK3, OSM, PARD3, PCSK1N, PDCD6IP, PDGFA, PDGFB, PDGFC, PDGFD, PECAM1, PGF, PLAT, PLAU, PLAUR, PLG, PLXNA1, PLXNA2, PLXNB1, PLXNB2, PLXND1, PODXL, PODXL2, POMC, PTK7, PTN, PTPRB, PTPRC, PTPRF, PTPRJ, PTPRK, PTPRM, PTPRO, PVR, RARRES2, RETN, ROR2, RSPO3, RYK, S100A12, S100A8, S100A9, SDC2, SECTM1, SELL, SELP, SELPLG, SEMA3B, SEMA3C, SEMA3F, SEMA3G, SEMA4A, SEMA4B, SEMA4C, SEMA4D, SEMA5A, SEMA6A, SEMA6D, SERPINA1, SERPINA5, SERPINE2, SERPINF1, SERPING1, SFRP1, SIGLEC1, SIRPA, SIRPB2, SLIT2, SLIT3, SLPI, SOST, SOSTDC1, SPN, SPON1, SPON2, SPP1, ST6GAL1, TEK, TFF3, TGFA, TGFB1, TGFB2, TGFBR1, TGM2, THBS1, TIE1, TIGIT, TIMP1, TIMP2, TIMP3, TNC, TNF, TNFRSF14, TNFRSF1A, TNFRSF1B, TNFSF10, TNFSF12, TNFSF13B, TNFSF14, TRAF2, TYROBP, VCAM1, VCAN, VEGFA, VEGFB, VEGFC, VTCN1, VWF, WNT5A, WNT7B, YBX1, ZNRF3
Column: 41467_2022_35297_MOESM8_ESM.csv--ligand
Caption: receptors (CXCR4, CXCR6), integrin components (ITGB1, ITGA4), and inhibitory NK receptors (KLRD1, KLRC1) (Fig. **5**)  Supplementary Dataset 5

Genes (350): ACKR3, ACVR1, ACVR1B, ACVR2A, ACVRL1, ADAM15, ADAM9, ADGRE2, ADGRG1, ADGRL1, ADGRL4, ADRB2, ALCAM, ANTXR1, APLP2, APP, ATP1A1, AVPR1A, AVPR2, AXL, BAMBI, BCAM, BDKRB2, BMPR1A, BMPR1B, BMPR2, BTLA, C5AR1, CADM1, CALCRL, CCR1, CCR10, CCR2, CCR6, CCRL2, CD151, CD160, CD163, CD2, CD226, CD244, CD247, CD33, CD34, CD36, CD3D, CD3G, CD4, CD40, CD44, CD46, CD47, CD48, CD59, CD6, CD63, CD68, CD7, CD74, CD79A, CD81, CD8A, CD9, CD93, CD96, CDH1, CDH2, CDH5, CEACAM1, CELSR2, CHL1, CHRM3, CLEC14A, CLEC2D, CMKLR1, CNTN1, CR1, CSF1R, CSF2RA, CSF2RB, CSF3R, CSPG4, CX3CR1, CXADR, CXCR4, CXCR6, DAG1, DCBLD2, DCC, DCHS1, DDR1, DDR2, DLL1, DSG2, EDNRA, EDNRB, EFNA1, EFNA5, EFNB1, EFNB2, EGFR, ENG, ENPP1, EPHA2, EPHA4, EPHA7, EPHB4, EPHB6, EPOR, ERBB2, ERBB3, ERBB4, ESAM, F11R, F2R, F2RL1, F3, FAS, FCGR1A, FCGR2A, FFAR2, FGFR1, FGFR2, FGFR3, FGFR4, FGFRL1, FLT1, FLT4, FPR1, FPR2, FPR3, FZD3, FZD4, FZD5, FZD6, FZD7, FZD8, GHR, GPC1, GPC4, GPNMB, GPR171, GPR20, GPRC5A, HAVCR2, HLA-E, ICAM1, ICAM2, ICAM3, IFNAR1, IFNAR2, IFNGR1, IFNGR2, IGF1R, IGF2R, IGSF8, IL13RA1, IL17RB, IL17RC, IL17RD, IL18R1, IL1R1, IL1R2, IL1RAP, IL27RA, IL2RA, IL2RB, IL2RG, IL6R, IL6ST, INSR, INSRR, ITGA1, ITGA2, ITGA3, ITGA4, ITGA5, ITGA6, ITGA7, ITGA8, ITGA9, ITGAE, ITGAL, ITGAM, ITGAV, ITGAX, ITGB1, ITGB2, ITGB3, ITGB4, ITGB5, ITGB6, ITGB7, ITGB8, JAM2, JAM3, JAML, KDR, KIT, KLRB1, KLRC1, KLRD1, KLRG1, KREMEN1, L1CAM, LAIR1, LAMP1, LAT, LDLR, LEPR, LGR4, LIFR, LILRA1, LILRB1, LILRB2, LILRB3, LINGO1, LRP1, LRP10, LRP2, LRP5, LRP6, LTBR, LYVE1, MAG, MCAM, MERTK, MET, MPZL1, MRC1, MRC2, MUC1, NCR1, NCR3, NCSTN, NECTIN2, NECTIN3, NOTCH1, NOTCH2, NOTCH3, NOTCH4, NRCAM, NRG1, NRP1, NRP2, NRXN3, NTRK1, NTRK2, NTRK3, OSMR, PARD3, PDGFRB, PECAM1, PILRA, PILRB, PLAUR, PLXDC1, PLXDC2, PLXNA1, PLXNA2, PLXNB1, PLXNB2, PLXND1, PODXL, PODXL2, PRLR, PTGER2, PTGER4, PTH1R, PTK7, PTPRB, PTPRC, PTPRD, PTPRE, PTPRF, PTPRG, PTPRJ, PTPRK, PTPRM, PTPRO, PVR, RAMP1, RAMP2, RAMP3, RHBDF2, ROBO1, ROBO4, ROR2, RPSA, RYK, S1PR1, SCARF1, SCTR, SDC1, SDC2, SDC3, SDC4, SELL, SELP, SELPLG, SEMA4A, SEMA4C, SEMA4D, SEMA6A, SIGIRR, SIGLEC1, SIGLEC9, SIRPA, SMO, SPN, TEK, TFRC, TGFA, TGFBR1, TGFBR2, TGFBR3, THBD, THY1, TIE1, TIGIT, TLR1, TLR2, TLR3, TLR4, TM4SF1, TMIGD2, TNFRSF10B, TNFRSF11B, TNFRSF12A, TNFRSF13B, TNFRSF13C, TNFRSF14, TNFRSF1A, TNFRSF1B, TNFRSF21, TNFRSF8, TRAF5, TREM1, TREM2, TSPAN1, TSPAN10, TSPAN12, TSPAN15, TSPAN17, TSPAN5, TYRO3, VASN, VCAM1, VLDLR, VSIR
Column: 41467_2022_35297_MOESM8_ESM.csv--receptor
Caption: receptors (CXCR4, CXCR6), integrin components (ITGB1, ITGA4), and inhibitory NK receptors (KLRD1, KLRC1) (Fig. **5**)  Supplementary Dataset 5

Paper: PMC9741629 (part 2 of 2)
